Paper: PMC6441622
Source: Rummagene, which extracts columns of genes from supplementary tables. Genes are given as human symbols even where the study used another organism, and not in the table's order.

Column: v1.xml-Table_3-Nearby_genes
Genes (46): A1CF, ATF1, BMP2, BMP4, BMP5, CCND2, CDH1, CDKN1A, CTNNB1, CYP17A1, EIF3H, ETV6, FKBP5, FOXF1, GATA3, HAO1, LAMA5, LAMC1, LARP4, LRIG1, MED13L, MYNN, MYRF, NXN, PITX1, PLEKHG6, POLD3, POU2AF3, POU5F1B, PREX1, PTGER4, PTPN1, RHPN2, SCG5, SLC25A28, SMAD7, SMARCAD1, SPSB2, TCF7L2, TERT, TFEB, TMBIM1, TMEM91, TOX2, VTI1A, ZMIZ1
